Paper: PMC4816806
Source: Rummagene, which extracts columns of genes from supplementary tables. Genes are given as human symbols even where the study used another organism, and not in the table's order.

Column: main.nxml--Gene_name
Caption: primary literature for each of the variant and reclassified them as per our criteria (**Table 4**)  Classification of variants based on review of primary literaturePathogenicSCN5ABRCA2TP53Likely pathogenicTNNT2COL3A1Variants of uncertain significanceFBN1Likely benignRETExcludeMUTYHPCSK9
Genes (9): PCSK9, BRCA2, TNNT2, FBN1, MUTYH, COL3A1, SCN5A, TP53, RET

Column: mmc1.docx-0-Gene
Caption: we chose to analyze was confined to the 56 actionable genes recommended by ACMG (**Supplementary Table 1**)  Supplementary Table 1List of 56 genes recommended by the American College of Medical Genetics and Genomics (ACMG)
Genes (57): PMS2, APOB, NF2, MYH11, VHL, SMAD3, BRCA2, STK11, LMNA, DSC2, SCN5A, GLA, KCNH2, RB1, LDLR, CACNA1S, ACTA2, RYR2, MSH6, ACTC1, TSC2, KCNQ1, TNNI3, MYL3, SDHC, COL3A1, TP53, PTEN, RET, MYH7, PKP2, SDHAF2, MSH2, DSP, SDHB, MLH1, MYBPC1, SDHD, FBN1, NTRK1, APC, MEN1, BRCA1, TNNT2, DSG2, RYR1, TSC1, TGFBR2, PRKAG2, WT1, MYL2, PCSK9, MYLK, TGFBR1, TPM1, MUTYH, TMEM43
